Paper: PMC11759094
Source: Rummagene, which extracts columns of genes from supplementary tables. Genes are given as human symbols even where the study used another organism, and not in the table's order.

Column: deae117.nxml-Table_1-Candidate_gene
Genes (5): AMH BMP4 CHEK2 EIF4EBP1 MCM8

Column: deae117_supplementary_table_s2.pdf-0-Prioritized_gene; deae117_supplementary_table_s6.xlsx-Supplementary_Table_2-Unnamed_6
Genes (7): AMH BMP4 CHEK2 EIF4EBP1 MCM8 MTMR3 ZNRF3

Column: deae117_supplementary_table_s6.xlsx-Supplementary_Table_7-Unnamed_14; deae117_supplementary_table_s6.xlsx-Supplementary_Table_7-Unnamed_15; deae117_supplementary_table_s7.xlsx-Sheet1-Unnamed_14; deae117_supplementary_table_s7.xlsx-Sheet1-Unnamed_15
Genes (7): AMH BMP4 CHEK2 EIF4EBP1 MCM8 TTC28 ZNRF3
